Gene lists read by software from the paper's tables and supplementary files (Rummagene). Names were converted to human gene symbols, whatever the organism studied; row order is not kept.

Genes (6): CASP3, RELA, MMP9, HIF1A, STAT3, EGFR
Column: v1.xml-TABLE_1-Multivariate_Cox_regression; v1.xml-TABLE_2-Variable

Paper: PMC13796117
